Paper: PMC13794916
Source: Rummagene, which extracts columns of genes from supplementary tables. Genes are given as human symbols even where the study used another organism, and not in the table's order.

Column: 12951_2026_4979_MOESM1_ESM.docx-1-Gene
Genes (5): VDR, FLT1, MMP7, FGF1, CYP24A1
